Paper: PMC12506548
Source: Rummagene, which extracts columns of genes from supplementary tables. Genes are given as human symbols even where the study used another organism, and not in the table's order.

Column: mmc2.docx-0-Gene
Genes (8): ACAN, COL10A1, COL1A1, COL2A1, GAPDH, POU5F1, PRG4, SOX9
